Paper: PMC3707605
Source: Rummagene, which extracts columns of genes from supplementary tables. Genes are given as human symbols even where the study used another organism, and not in the table's order.

Column: pone.0067461.s011.xls-Table_S8-Unnamed_1
Caption: **Table S8**  Targets of miRNA-1. (XLS)  Click here for additional data file
Genes (261): ADAM9, ANPEP, CTSC, CACNA2D1, BMP4, FCHO2, ABCF2, C1D, BCKDHB, ASH2L, EIF4E, CDK9, AP3D1, ENDOD1, ALAS1, CIAO2A, CDK5RAP3, GAK, CD4, TMEM248, FGF13, CPOX, CORO1C, AURKB, E2F1, CTNNB1, ELF4, CDKAL1, ATRX, ANKRD13B, ABHD5, ARHGEF1, CSK, CDCP1, CYP27A1, AP3B1, AK2, ACP2, CEBPA, EML4, CSRP1, ATP6V0A1, FADS1, DSP, CHMP2A, GALNT15, ADSS2, DPP7, ARID2, DSPP, FOXO3, DUSP23, CD164, ANKIB1, CA12, EHMT1, ACAA2, CHORDC1, ABHD11, CLCN3, DEPDC1, AGRN, CNOT6, FADS2, DICER1, BCL2, FYCO1, ANP32B, CCND1, DNM2, CREB3L2, SACK1H, DOCK7, CACNA1C, DNMT1, CD59, CSNK1D, DNAJC19, CENPF, ELMOD2, CLDN1, CYP51A1, DHX57, CDC42, AXL, CD28, DDX5, FNDC3A, ARFIP2, FRG1, GALNT7, ATG9A, EGFR, DNAH8, ARCN1, ABHD10, ARL10, CALCOCO2, CYP1A1, ARID1A, TLCD3A, DHX40, SMCO4, ANKFY1, CD46, GINM1, DPM1, FAM81A, CD8A, FMNL2, CNN3, ATP2A2, DLL1, BDNF, CLDND1, ELK3, ARPC1B, CAP1, CTDSP1, ELOVL1, DMPK, AMIGO2, ATP6V1F, CDIPT, ATP6V1B2, DAND5, DCTD, ARFIP1, ARHGEF18, GALNT1, BRPF3, F2, TMEM263, DNAJC1, C9orf78, CXCL12, FHL5, DSG2, CDK6, DHX15, CASP3, FLT3, EZH2, CFL2, ADAR, ANXA2, CHSY1, ANKRD27, COIL, BIRC5, SLC35F6, CCR1, EHMT2, G3BP1, CPNE3, E2F3, APEX2, FADS3, BBC3, FXR2, CYB5R4, CDK5RAP1, ARAF, CEP72, AGMAT, G6PD, CCND2, CLTC, CDKN1A, EYA4, AGO2, CTNND1, CCN2, CSF1, FBLN2, BAZ1A, ARHGEF3, BLCAP, AKT1, ADPGK, CXXC4, NIBAN2, ARHGDIA, CYP1B1, FOXP1, COMMD9, CAV1, CDC14B, CHRNA4, ANKRD52, C1orf56, CPNE8, DNAJB1, AGO4, CD83, CCL13, ANKRD29, CARHSP1, ARF3, ACTR8, DFFB, CHST11, DGCR8, BET1, OTULINL, ARF4, DVL2, CMTM4, CDCA7, CLN5, ARL2, CBFB, CHAF1A, CDCA7L, CEBPB, ALDH9A1, ACTA2, DOCK5, CHD1, EPB41L4B, ATP6V1C1, AP2A1, AARSD1, AP1M2, ACTA1, FH, DNMT3B, AKAP8, B4GALT1, PXYLP1, BTG3, FERMT2, ENPP3, DHCR24, ATAD3B, CAPG, SPDL1, TBATA, CREB1, BCL2L11, DUSP12, FNDC3B, AHRR, DNAJB4, ATG3, CUL4B, FASLG, CAND1, APC, ATP6V0E1, SPRING1, FGF2, ARHGAP29, CDK4, CTDSP2, DTD1, ARL5B, BCL2L1, F11R, CHST14, AHR

Column: pone.0067461.s011.xls-Table_S8-Unnamed_2
Caption: **Table S8**  Targets of miRNA-1. (XLS)  Click here for additional data file
Genes (246): DAND5, CAND1, AP1M2, ATG3, CCND1, TLCD3A, AP3D1, FHL5, CSK, F2, ANXA2, G3BP1, BDNF, FGF2, CUL4B, ENPP3, CDK5RAP3, FOXO3, ANKRD29, FRG1, FH, CD164, BET1, CORO1C, EML4, E2F1, CSNK1D, BCL2, CBFB, ARHGDIA, EGFR, EZH2, CENPF, CTDSP2, BCKDHB, ARFIP1, ARF4, CHST14, CLDND1, DNM2, CA12, C1orf56, CTNND1, ABCF2, DNAJC1, BIRC5, DNAH8, DPP7, CDCA7L, ARHGEF3, CXXC4, CDCA7, FBLN2, CYP27A1, ATAD3B, CTNNB1, ELMOD2, DNAJB1, SPRING1, FGF13, CREB1, AP2A1, ADPGK, CDC14B, B4GALT1, CDKAL1, ADAR, AKAP8, DHX57, ANKIB1, CD4, CCN2, DGCR8, ANKRD27, ACTR8, CYP1B1, CLDN1, TMEM248, ANKRD52, AGO2, CDCP1, CHORDC1, PXYLP1, DUSP12, EYA4, CAV1, ABHD5, CDIPT, ADSS2, FADS1, CYP1A1, ARPC1B, BTG3, APEX2, FADS2, DICER1, DHCR24, ARL10, CAP1, DFFB, DVL2, CYB5R4, ANP32B, CLN5, CLCN3, BCL2L11, AURKB, ATG9A, GAK, DNAJB4, CSRP1, CYP51A1, CSF1, GINM1, CACNA2D1, SMCO4, SACK1H, CEBPB, CXCL12, CPNE8, ANPEP, ELOVL1, DSP, FXR2, FYCO1, ACP2, AGO4, FLT3, EHMT1, C1D, FOXP1, ARHGEF1, CHD1, CLTC, DNAJC19, ALAS1, SLC35F6, ARHGAP29, ARHGEF18, AHR, ARCN1, CDK4, ATP6V1C1, C9orf78, CHSY1, ANKFY1, CDKN1A, ACTA2, BLCAP, CHAF1A, NIBAN2, ATP6V0E1, EPB41L4B, AHRR, AXL, ARL5B, ACAA2, CDK5RAP1, CNN3, DLL1, BCL2L1, F11R, ANKRD13B, CPOX, CTDSP1, GALNT7, CNOT6, E2F3, ALDH9A1, CCL13, ATP2A2, COMMD9, CHRNA4, CD83, CASP3, CALCOCO2, FERMT2, DHX15, AGMAT, DSPP, DEPDC1, ASH2L, CAPG, CDC42, PTGES3L-AARSD1, BAZ1A, CEP72, DOCK7, BBC3, OTULINL, ATP6V1F, CREB3L2, ATP6V0A1, DOCK5, FNDC3B, BMP4, CD28, TBATA, AMIGO2, TMEM263, DCTD, ELK3, DMPK, DNMT1, SPDL1, FADS3, GALNT15, CPNE3, CARHSP1, BRPF3, CHST11, COIL, CIAO2A, CCR1, CEBPA, CDK6, ACTA1, ARAF, ABHD10, EIF4E, AP3B1, FCHO2, ARID1A, DUSP23, ATRX, ADAM9, DTD1, CDK9, DHX40, FNDC3A, CMTM4, ATP6V1B2, ELF4, FMNL2, CHMP2A, AKT1, GALNT1, ARID2, ARFIP2, DPM1, FAM81A, ARL2, EHMT2, DSG2, CCND2, ARF3

Column: pone.0067461.s011.xls-Table_S8-Unnamed_4
Caption: **Table S8**  Targets of miRNA-1. (XLS)  Click here for additional data file
Genes (230): OSBPL7, MYOM1, IFRD1, HNF4A, MSI2, GNPNAT1, HPS4, MAPK14, IGF2R, SHTN1, LUZP1, NPY, KRT85, LATS2, PAPSS2, GPSM2, JUN, HSDL1, HCN2, NKX2-3, KLHL42, H3C3, INSIG2, MOSPD2, GNA13, NELL1, MVD, INPP5F, HDAC2, IQGAP3, IDH2, MARK2, MTHFD2, IL4, MTMR6, GBP3, GNPDA2, IPO4, KLHL12, ITGA3, MYF6, MAT2A, KLK8, OSBPL8, GPD2, NRP1, HARS1, HMGA1, LASP1, KIF2A, MBNL1, IL13, LDLRAP1, MYBL1, HDAC4, HYAL1, MPZL1, GFPT1, NARS1, MDFIC, LMNB2, NOS3, LPL, NOS1, GFM1, HGF, JARID2, MLLT11, IFRD2, GCA, MPHOSPH9, GAPDH, MECP2, LUC7L2, MSTN, GNAI2, GLTP, MKRN1, H3C8, KCNMB1, NEK6, MRM1, MRPS33, MRC2, SLC60A2, PAX3, NEK9, MCM7, LIN7C, NPR3, MTRR, MYO1E, H3C1, GSN, HERPUD1, MMP1, IFIT5, GJA1, GCLC, NIN, NIPSNAP2, GNAI3, LRRC8A, MED28, MYCN, MXD4, KCNE1, GNL3L, HEBP2, ITGAM, LRP1, ADGRG1, NUCB1, MYEF2, HTATIP2, LAMC1, KATNA1, MAD2L2, KCNQ1, MDM2, HSPA1A, MYOG, KCNN4, KIF23, GRPEL2, GTPBP8, MPDU1, NUCLEOLIN, LSAMP, LRRC8C, POGLUT3, MLLT1, MYF5, ITGB1, IFT52, H3-3B, OCRL, HADH, MET, LRRC1, HOXA5, MTMR12, NT5C3A, TMT1A, JAK2, NAPG, MRPL20, HSD17B12, PAX7, MARS2, PAFAH1B2, GEMIN7, NME4, GATA4, NFYC, GCH1, NT5E, MYOD1, HNRNPU, IKZF1, KANK1, P4HA2, NUP58, OAT, PARP16, NFIC, IRX4, H3C2, MMP9, GEM, MRPS24, NCAPG, GYS1, IGF1, HARS2, ITGB4, KIT, NETO2, LAMTOR5, MAN2A1, MEF2C, HAND2, MEF2A, H3C11, MAPK1IP1L, MYO10, KPNA3, MOV10, IFNA1, NXN, IQGAP1, MMD, LAMP3, GSTM4, GTPBP3, HAND1, NOTCH2, H3C7, HSPA1B, LITAF, IGF2BP1, GPAM, NUFIP2, LYPLA2, NEDD4, LZTFL1, IDH1, NPM1, ITGA2, MYL3, HSPA14, NECAP2, LARP4, LRRFIP1, HADHB, HCN4, HMOX1, OAF, ISY1, MYH9, KLF4, MYH3, LMNB1, KCNJ2, HSPB6, LCP1, MRGPRX3, HLA-E, LY6K, GOLGA7

Column: pone.0067461.s011.xls-Table_S8-Unnamed_5
Caption: **Table S8**  Targets of miRNA-1. (XLS)  Click here for additional data file
Genes (211): PAPSS2, HSDL1, IFT52, HPS4, GPAM, MRPL20, LRRFIP1, LASP1, JUN, LATS2, HEBP2, IRX4, LYPLA2, GEM, INPP5F, SHTN1, NT5E, MTHFD2, NUCB1, LAMTOR5, MYOM1, MMD, KCNN4, GSTM4, MRPS33, MYF5, LIN7C, NELL1, KANK1, LRRC1, GPD2, MYF6, INSIG2, MAPK1IP1L, GNA13, LMNB2, GFM1, KLF4, IGF2R, NKX2-3, MDM2, PAX3, KCNMB1, KLHL42, LRRC8C, MSI2, NARS1, HSD17B12, MPDU1, HSPA14, NRP1, NXN, MYO10, MYH3, GJA1, HARS2, MED28, GEMIN7, MECP2, LUC7L2, HADH, MYO1E, NEDD4, MLLT1, HSPA1B, MET, MMP1, NUFIP2, KPNA3, GNPNAT1, GCH1, MAD2L2, MKRN1, HERPUD1, IFNA1, P4HA2, KIF2A, MAN2A1, IFIT5, KATNA1, HDAC4, OCRL, GSN, JAK2, LARP4, HOXA5, H3-3B, MXD4, LAMP3, MTMR6, NFIC, KIT, MRGPRX3, POGLUT3, MOV10, HGF, GNL3L, OAF, NUCLEOLIN, GFPT1, PAX7, MARS2, NME4, NOTCH2, NT5C3A, JARID2, NIN, OSBPL8, IQGAP1, KRT85, HMGA1, GRPEL2, MTMR12, LSAMP, MYH9, GTPBP8, HCN4, MAT2A, OSBPL7, GPSM2, NETO2, IL4, LPL, TMT1A, HSPA1A, NEK9, HNRNPU, MTRR, IL13, HAND2, ITGAM, GNPDA2, MYCN, MOSPD2, LMNB1, MYOD1, HADHB, LCP1, HAND1, GNAI3, IKZF1, ITGA3, LUZP1, HTATIP2, ITGA2, IGF2BP1, MYOG, MLLT11, GLTP, LZTFL1, IQGAP3, GAPDH, PARP16, MEF2C, NOS3, MRC2, NPY, IDH1, OAT, IFRD1, ISY1, GCA, HCN2, LAMC1, GCLC, NPM1, NUP58, HMOX1, GATA4, NPR3, MPZL1, SLC60A2, KIF23, GYS1, NIPSNAP2, IGF1, MRPS24, LRP1, MDFIC, NAPG, GOLGA7, MCM7, MBNL1, KLK8, ADGRG1, MYL3, MEF2A, NEK6, MAPK14, IDH2, IPO4, HARS1, NOS1, MYEF2, MPHOSPH9, HNF4A, NCAPG, MARK2, HDAC2, MVD, PAFAH1B2, KLHL12, MYBL1, GTPBP3, ITGB4, HSPB6, GBP3, NFYC, NECAP2, ITGB1, MMP9

Column: pone.0067461.s011.xls-Table_S8-Unnamed_7
Caption: **Table S8**  Targets of miRNA-1. (XLS)  Click here for additional data file
Genes (252): RAB6A, SDC4, TNFAIP1, HACD3, PDLIM7, PCGF5, PGM2, SCPEP1, SWAP70, TIMP3, QSER1, SRXN1, SYNGR2, SMAD1, RNH1, RARS1, RNMT, SRPRB, PIK3CA, POU4F2, RBMS1, RELA, PTGFRN, SYNE1, PDK4, PLP2, RHOB, PRAF2, TMED7, SH3PXD2B, PPP5C, RAB27A, PWP1, RTN4, SLC25A30, SAC3D1, PODXL, PTRH1, PPIB, SH3BGRL3, TNFAIP2, SHOC2, TDP1, TFAP4, SFXN1, SLC25A22, PGRMC1, PEX11B, SLC7A1, PSG1, SLC16A3, TNNI3, STK4, SLC25A13, RET, SSNA1, SOX6, SERPINB5, RHOD, SLC1A4, TEAD1, PTPN12, THEM4, RHOG, RPP38, SERPINB6, TGFBI, SPTLC1, SALL4, SLC25A24, RHEB, RCN2, RNF149, PPP3CA, SMYD1, PRKACA, PTPRF, RYK, RDH10, SLC30A7, PTBP1, SLC15A4, PLXND1, SP1, TMED2, RAB27B, SEC23A, PURA, TACSTD2, STOM, RAB11FIP2, RHOA, TP53, RAI14, PDE3A, STRAP, STRN, SRPRA, PICALM, TNFRSF10B, NELFCD, PRC1, TMEM9B, PTPRD, RAD23B, TAF9B, PHLDB2, SLC12A2, SHC3, RNPEPL1, TAGLN2, TOMM34, TMEM41B, CEMIP2, SPRYD4, TMEM59, SREBF1, RBM19, PPP3R1, TOM1L1, POLD2, SYNE2, PTPA, RCOR1, BLOC1S6, SNAP29, TMED3, STX7, POLE3, SERPINB9, PROC, SFI1, SLC25A32, TBC1D2, RPIA, PTBP2, STAT6, SEC24A, POGK, PRIM1, NHERF2, SLC30A1, PPFIBP2, SYPL1, STX11, RAB34, SLC38A5, RYR2, SCAMP1, PPP2R5C, PTGS2, TMCO1, POLE4, SNAI2, RCAN2, ITPRID2, POLR3G, RAB5C, SH3BP4, PBK, STX10, PRKCI, TNFSF9, PTPMT1, PPL, PLEKHB2, RASSF5, PLK1, PLEKHG2, PHC2, TNS4, PRPF40A, PPP1R13L, PSAT1, SPCS3, RABGAP1L, SCYL1, SLC16A1, SH2D4A, TARBP1, TLN1, RHOV, SLC44A1, SLC38A1, POLR2K, SNX6, TMEM87A, PREX1, RAB23, SNX15, SERP1, PDLIM5, PDCD4, SLC7A11, SRF, POLA2, SDCBP, PISD, SLC22A5, SLC25A1, PRSS8, TNFRSF21, SQSTM1, PGRMC2, POLR2C, PKN2, RAB30, TMED10, RFT1, SRFBP1, PTPRK, PLOD3, SLC38A2, HACD2, PPP2R5A, PTTG1IP, PTEN, PXDN, RBM47, SEC23IP, PTPRJ, RNF138, PRPH2, PGM1, RARG, SERPINE2, PHF19, SLC16A9, PPIF, STX2, TMEM109, THBS1, TCEAL1, TMEM14A, PMAIP1, PEDS1, TMBIM1, TJP2, SEC11A, TICAM2, CNOT9, SLC17A5, TNFRSF10A, PRSS21, SLC4A7, SNAP23, RNF213, PPP1R7, SLC12A4, TMEM43, TAGLN, SMAD5

Column: pone.0067461.s011.xls-Table_S8-Unnamed_8
Caption: **Table S8**  Targets of miRNA-1. (XLS)  Click here for additional data file
Genes (246): RAI14, RAB11FIP2, RTN4, TICAM2, SERPINB5, PLEKHB2, SEPTIN2, HACD3, PHLDB2, SLC12A2, PTPMT1, PTPRF, PCGF5, PTGFRN, PDLIM5, SLC30A1, PTPA, PPIF, SNX15, SOX6, SLC7A11, TJP2, PLOD3, SFXN1, TAGLN2, BLOC1S6, SPCS3, TMED7, TACSTD2, TNFSF9, SNX6, POLR2K, PGRMC1, RHOV, RAB34, SAC3D1, PPP1R13L, TMEM59, PRSS21, TMED2, SWAP70, RARS1, TMEM43, POLA2, SLC17A5, PDCD4, TNNI3, PRPH2, RAB30, PGM1, RHOG, TP53, PDLIM7, TMEM9B, SSNA1, TMEM41B, PDK4, RNPEPL1, SH3PXD2B, SLC12A4, STAT6, SLC16A9, TNS4, SLC22A5, SLC25A22, STX7, PRKCI, SEC11A, SNAP23, STK4, PTPRK, RAB6A, TOMM34, RPP38, SYPL1, TMEM14A, TARBP1, POLD2, QSER1, RHOA, SLC4A7, TEAD1, PKN2, SLC16A1, SLC25A24, RHOB, SH3BGRL3, SP1, CEMIP2, RYK, PTPN12, RCN2, RYR2, SLC25A32, PPP5C, PGM2, SLC25A30, PSG1, SFI1, SNAI2, TBC1D2, RET, SNAP29, TNFRSF10B, PLEKHG2, SQSTM1, STX2, RNF138, PRAF2, SPRYD4, SH2D4A, SEC23A, TIMP3, SCYL1, PHF19, RNF213, RCAN2, PWP1, SLC1A4, PDE3A, PTBP2, SDCBP, SALL4, PISD, PEDS1, SERPINB9, TMBIM1, TOM1L1, HACD2, POLE3, PRKACA, SYNE1, TLN1, PPP1R7, STRN, SERPINB6, STRAP, TNFAIP2, SCPEP1, TFAP4, PPFIBP2, PIK3CA, RPIA, PPP3CA, PLP2, SLC38A5, PTGS2, PTTG1IP, RARG, POLR3G, PREX1, POU4F2, SMAD1, STOM, TCEAL1, TNFRSF21, SLC25A1, SEC23IP, SRFBP1, SRF, STX10, POLE4, PEX11B, PSAT1, PHC2, RAB5C, TMED10, THEM4, RBM19, SLC38A2, PPL, SMAD5, PICALM, SEC24A, RBM47, PURA, SHC3, RNMT, PPP2R5C, RABGAP1L, TAGLN, NHERF2, TMEM109, PRC1, THBS1, SLC16A3, SYNE2, PLXND1, PRSS8, RAB23, SCAMP1, SLC30A7, RHOD, PRPF40A, PTBP1, SLC7A1, PXDN, ITPRID2, POGK, TGFBI, TMCO1, RHEB, RFT1, PTPRJ, TMEM87A, PPP3R1, TMED3, PTEN, SLC25A13, PTPRD, SREBF1, PODXL, SLC44A1, PBK, PMAIP1, SYNGR2, RELA, SRPRB, RBMS1, TNFRSF10A, SH3BP4, PTRH1, SLC15A4, RCOR1, RAD23B, SERPINE2, PGRMC2, SMYD1, SLC38A1, RNH1, TDP1, POLR2C, PPP2R5A, NELFCD, CNOT9, SERP1, PROC, RDH10, PLK1, RAB27B, TAF9B, SDC4, RNF149, PRIM1, SRPRA, SHOC2

Column: pone.0067461.s011.xls-Table_S8-Unnamed_10
Caption: **Table S8**  Targets of miRNA-1. (XLS)  Click here for additional data file
Genes (58): UBE4A, ZNF226, WDFY1, XPO6, UCP1, TUBB6, UAP1, TRMU, TRIM2, TSKU, TTC8, TUSC2, ZBED3, TRIM29, TXN2, TWIST1, UHMK1, UTP15, TPM2, TSC1, TTC9C, ZHX1, WNT5A, TRIP13, USP49, VAMP2, UNC93B1, UGT8, TRIM32, USP48, TPM3, TYMS, TSPAN4, YIF1B, WT1, VTI1B, VPS26A, UBE2J1, TRAPPC3, TRAM1, VPS37C, TWIST2, TPM1, VAMP3, ZNF622, ZNF264, TSC22D4, TRIP11, NELFA, TPM4, TXNDC12, UBL4A, TRMT1, TXNRD1, VPS39, UST, TTC7A, ZNF384

Column: pone.0067461.s011.xls-Table_S8-Unnamed_11
Caption: **Table S8**  Targets of miRNA-1. (XLS)  Click here for additional data file
Genes (56): TRIM2, TXNRD1, VPS26A, TSPAN4, TRMT1, UBE2J1, UGT8, UAP1, TTC7A, TPM2, WT1, TRMU, VAMP2, UHMK1, UTP15, VPS37C, UBL4A, ZBED3, VTI1B, USP49, TUBB6, WDFY1, TRIP11, UCP1, TTC9C, TTC8, TWIST1, TYMS, ZHX1, UBE4A, YIF1B, TRAM1, TXNDC12, TSC1, TSKU, TRAPPC3, NELFA, TSC22D4, VAMP3, UST, USP48, TWIST2, TPM4, TRIP13, TXN2, XPO6, ZNF622, ZNF384, TRIM32, TPM3, TPM1, TRIM29, VPS39, ZNF264, WNT5A, ZNF226
